Gene lists read by software from the paper's tables and supplementary files (Rummagene). Names were converted to human gene symbols, whatever the organism studied; row order is not kept.

Genes (7): WRN, DDX11, BRIP1, BLM, HELB, SMARCAL1, RECQL
Column: ijms-18-01233.nxml--Helicase
Caption: and the single-stranded DNA binding protein stimulates DNA unwinding activity catalyzed by these helicases (**Table 1**)  Physical and functional interactions of DNA helicases and translocases with RPAWRNBLMRECQL1RECQL5βFANCJDDX11FacXPDHELBSMARCAL1 5ScPif1 6SpPfh1 7

Paper: PMC5486056
